Paper: PMC9839248
Gene lists read by software from the paper's tables and supplementary files (Rummagene). Names were converted to human gene symbols, whatever the organism studied; row order is not kept.

Column: pgen.1010563.s004.xlsx-Sequencing_Gene_Conent-Unnamed_3
Caption: (Sequencing Gene Content, Gene Targets and BED file of the design).(XLSX)  Click here for additional data file
Genes (106): AURKB KMT2A SMAD4 FBLN2 MEN1 FLT4 GATA4 MAP3K1 CBFB PRAME FAT1 ZMYM3 FLCN FGFR4 NTRK3 MTOR FANCA NOTCH1 AKT1 TET2 PTEN STAG2 FGFR2 MAP2K4 KEAP1 TSC2 KMT2D FANCC ETV6 SMARCA4 GATA3 NF2 MDM4 NF1 CDH1 IGF1R ARID1A ESR1 TP53 MDM2 DEPDC5 SMARCB1 ARID1B FOXA1 CTCF STK11 PRPF8 ERBB3 BARD1 EPHA7 FLNA RBL2 MYC BRCA2 GNAS NBN FGFR1 BAP1 EPHA5 KDM6B PIK3R1 KMT2C ALK ROS1 QKI TCF3 CBL EP300 PAK1 ATR CHEK2 ERBB2 ARID2 RUNX1 BRIP1 SF3B1 PALB2 SPEN SETD2 DIS3 PPM1D SALL4 MAP3K13 RAD21 MED12 AR BRCA1 EWSR1 ATRX IKZF1 CDKN2A NOTCH2 IRS4 ATM FLT3 PTPRD POLQ DDR2 CREBBP PBRM1 CDKN1B DNMT3A RB1 PIK3CA TBX3 PRKDC

Column: pgen.1010563.s004.xlsx-Sequencing_Gene_Conent-Unnamed_11
Caption: (Sequencing Gene Content, Gene Targets and BED file of the design).(XLSX)  Click here for additional data file
Genes (105): EP300 CBL SF3B1 ARID1B BARD1 FANCC ATRX SALL4 FLT3 RAD21 PPM1D GATA4 SMARCB1 KEAP1 PALB2 FGFR2 TP53 ROS1 EPHA5 NF2 MYC EPHA7 GATA3 SMARCA4 RBL2 GNAS AURKB QKI FLNA TCF3 ALK CDKN1B MAP3K13 ATM SMAD4 PBRM1 DIS3 TBX3 ERBB3 MED12 FANCA NTRK3 PAK1 CDH1 RUNX1 SETD2 NBN ESR1 PTEN DDR2 KMT2A BRCA1 PRPF8 KMT2D IKZF1 PRAME FBLN2 DNMT3A CREBBP PIK3CA FGFR1 IRS4 EWSR1 STK11 ARID1A MAP2K4 MAP3K1 CDKN2A FGFR4 FOXA1 ERBB2 IGF1R POLQ SPEN MDM4 ATR AKT1 FLCN TSC2 FAT1 ARID2 KMT2C PIK3R1 CTCF NOTCH2 AR KDM6B STAG2 MEN1 CBFB BAP1 MTOR FLT4 BRCA2 PRKDC DEPDC5 MDM2 ZMYM3 CHEK2 PTPRD NOTCH1 RB1 ETV6 BRIP1 NF1

Column: pgen.1010563.s004.xlsx-Gene_Targets-Unnamed_1
Caption: (Sequencing Gene Content, Gene Targets and BED file of the design).(XLSX)  Click here for additional data file
Genes (134): APC PAK1 BRIP1 SMAD4 DEPDC5 SF3B1 TP53 PTEN PBRM1 KMT2C POLQ FLT4 CDKN2B FEN1 NCOR1 SALL4 FLT3 STK11 PRAME MEN1 CBL CASP8 FLCN FLNA CDKN1B FANCC QKI NF2 PIK3R1 MAP3K1 MED12 ARID1A SMARCB1 ASXL1 KMT2A MTOR ERBB2 ALK NOTCH2 NTRK3 NOTCH1 TNFAIP3 DDR2 KMT2D CYLD ROS1 ERBB3 EED FGFR2 FGF19 SETD2 TCF3 MAP2K4 ZMYM3 ARID1B FGF3 EP300 KDM6B RB1 APOBEC3B FGFR4 MAP3K13 FANCA DIS3 MYC BARD1 PRKN MDM4 ATR AKT1 SMARCA4 IKZF1 NUP93 GATA4 IRS4 MAPK1 CYP19A1 FOXA1 SMARCD1 GATA3 MDM2 FGFR1 FAT1 SQLE BRCA2 AURKB NF1 TBX3 RECQL4 FBLN2 CDH1 BRCA1 ESR1 PALB2 CREBBP EPHA7 ARID2 RAD21 FGF4 GNAS PTPRD PIK3CA TET2 CDK12 CBFB CDKN2A NBN PRDM1 WRN KEAP1 RUNX1 EPHA5 RPL26 EWSR1 CTCF AR SDHD ALOX12B BAP1 ATRX PRPF8 ETV6 TSC2 IGF1R DNMT3A PPM1D CHEK2 SPEN RBL2 ELOC CCND1 STAG2 PRKDC ATM
